Paper: PMC11732210
Gene lists read by software from the paper's tables and supplementary files (Rummagene). Names were converted to human gene symbols, whatever the organism studied; row order is not kept.

Column: mmc1.pdf-0-Unnamed_2
Genes (10): AXL, CLEC10A, LILRA4, PLD4, PPP1R14A, PROC, SCN9A, SCT, TGFBI, UPK3A

Column: mmc1.pdf-0-Ba_Eo
Genes (10): CLC, CPA3, HPGDS, IL33R, MS4A2, MS4A3, PRG2, SPACA9, TPSAB1, TPSB2

Column: mmc1.pdf-0-Unnamed_3
Genes (10): APOBEC3A, C1QA, C5AR1, CD300E, GPBAR1, HES4, LILRA1, LYPD2, TPPP3, VMO1

Column: mmc1.pdf-0-Unnamed_4
Genes (9): BATF3, CADM1, CLEC9A, CLNK, DNASE1L3, IDO1, LGALS2, TACSTD2, XCR1

Column: mmc1.pdf-0-CD16
Genes (10): CD1C, CD33, CLEC10A, ENHO, FCER1A, IFI30, IGSF6, IL13RA1, LGALS2, PLBD1

Column: mmc1.pdf-0-Unnamed_5
Genes (10): ACY3, C1QTNF4, CD34, DNTT, FLT3, NREP, PRSS2, SMIM24, SPINK2, SPNS3

Column: mmc1.pdf-0-cDC2
Genes (11): APOC1, CNRIP1, CYTL1, FSCN1, GATA1, GATA2, ITGA2B, KLF1, MAEA, MAP7, TFR2

Column: mmc1.pdf-0-CLP
Genes (11): AVP, CRHBP, CRYGD, CYTL1, GATA2, HPGDS, IGSF10, MYCT1, NPR3, NT5C2, PBX1

Column: mmc1.pdf-0-Unnamed_6
Genes (10): AZU1, CTSG, ELANE, MS4A3, NPW, PRTN3, RETN, RNASE2, RNASE3, SERPINB10

Column: mmc1.pdf-7-ILC
Genes (9): CD160, GZMM, KLRB1, KLRC1, KLRD1, KLRF1, LDB2, XCL1, XCL2

Column: mmc1.pdf-7-Unnamed_3
Genes (10): ADD2, CTSE, EPCAM, HBG1, IFIT1B, RHAG, RHCE, SPTA1, TLCD4, TSPO2

Column: mmc1.pdf-7-Unnamed_4
Genes (10): AVP, BEX1, C1QTNF4, CD34, CRHBP, CSF3R, NPDC1, NPR3, NPW, SMIM24

Column: mmc1.pdf-7-late_ery
Genes (10): APOE, C1QA, C1QB, C1QC, CCL18, CD5L, FABP3, FABP4, SELENOP, SPIC

Column: mmc1.pdf-7-Unnamed_5
Genes (10): ARHGAP24, BLK, FCER2, FCRL2, FCRLA, HLA-DOB, MS4A1, PNOC, TNFRSF13B, TNFRSF13C

Column: mmc1.pdf-7-Unnamed_6
Genes (10): ANXA3, ARHGAP6, CLEC1B, CMTM5, GP9, LTBP1, RBPMS2, SELP, SPX, WFDC1

Column: mmc1.pdf-7-Unnamed_7
Genes (10): ARHGAP24, CD19, CD22, FCER2, FCRL1, FCRL2, FCRL5, FCRLA, HLA-DOB, PAX5

Column: mmc1.pdf-7-Unnamed_8
Genes (10): FCRL6, FGFBP2, KLRC1, KLRC2, LAIR2, PRSS23, PTGDR, S1PR5, SH2D1B, TBX21

Column: mmc1.pdf-7-Macro
Genes (10): AKAP19, DAB2, F13A1, GP9, PF4, PPBP, RGS18, RUFY1, SPARC, TMEM40

Column: mmc1.pdf-8-re_mDC
Genes (9): ALDH2, CLEC10A, ENHO, FCER1A, IGSF6, MNDA, PLBD1, RNASE2, TNFRSF21

Column: mmc1.pdf-8-Unnamed_3
Genes (8): IRF8, LILRA4, LILRB4, PLD4, PTPRS, SCT, SPIB, TNNI2

Column: mmc1.pdf-8-Unnamed_4
Genes (10): AGPS, AKAP12, ARPP21, CYGB, DEPP1, HMHB1, LCN6, NPY, RAG1, RAG2

Column: mmc1.pdf-8-pre_pDC
Genes (10): BLNK, BMP5, CYGB, DNTT, EBF1, IGLL1, MME, UHRF1, UMODL1, VPREB1

Column: mmc1.pdf-8-Unnamed_5
Genes (10): COL1A2, CP, CRH, DCN, IGFBP5, LUM, MLLT3, SPARCL1, TF, TNC

Column: mmc1.pdf-8-Unnamed_6
Genes (11): APOBEC3A, AVP, BEX1, CD34, CRHBP, CRYGD, HLF, MSRB3, MYCT1, NPDC1, NPR3

Column: mmc1.pdf-8-preB
Genes (11): C5AR1, CD300E, CD93, CDA, CLEC4E, FOLR3, FPR1, MCEMP1, RBP7, S100A8, S100A9
